Source: Rummagene, which extracts columns of genes from supplementary tables. Genes are given as human symbols even where the study used another organism, and not in the table's order.

Genes (6): CEP55, E2F1, E2F7, EZH2, G6PD, SLC7A11
Column: BMRI2020-5831064.nxml--Names
Caption: I HCC. Details of DEmRNAs and DElncRNAs associated with overall survival are shown in **Table 4**  The list of DEmRNAs and DElncRNAs involved in the ceRNA network associated with overall survival in patients with stage I HCCCEP55E2F1E2F7EZH2G6PDSLC7A11AC061975.6AC079341.1CLLU1BPESC1

Paper: PMC7036093
